Source: Rummagene, which extracts columns of genes from supplementary tables. Genes are given as human symbols even where the study used another organism, and not in the table's order.

Genes (8): CD163 GAPDH IL10 IL6 ROCK1 ROCK2 SLC2A1 SLC2A3
Column: fonc-10-605877.nxml--Genes
Caption: to GAPDH expression using the comparative Ct method. Related primer sequences were provided in **Table 1**  Primers for real-time PCRGAPDHPCAT6miR-326RohAU6ROCK1ROCK2GLUT1GLUT3IL-6IL-1βIL-12CD163IL-10Arg-1

Paper: PMC7859434
